Paper: PMC11627504
Source: Rummagene, which extracts columns of genes from supplementary tables. Genes are given as human symbols even where the study used another organism, and not in the table's order.

Column: elife-88916-supp2.xlsx-Tabelle1-Supplementary_Table_2_Differentially_expressed_genes_aneuploid_versus_euploid_embryos; elife-88916-supp2.xlsx-Tabelle1-Unnamed_1
Genes (17): TM4SF19, TNFRSF10B, INSL6, TNFRSF10C, MDM2, RCN3, DRAM1, RPL22L1, ADAP1, SOCS3, BCL2L1, CGREF1, CCL5, MAEL, SLC30A4, GABRB3, GCC1

Column: elife-88916-supp3.xlsx-Tabelle1-Supplementary_Table_3_Differentially_expressed_genes_reversine_versus_euploid_embryos
Genes (53): BLOC1S1, ASH1L, ITGB5, ILRUN, MKI67, MRPL33, CHP1, CEP152, ATP13A2, FKBP1A, TMEM141, PDCD5, TTN, NECTIN2, NOMO1, ZNF729, PRKAR2A, MTPN, PIGG, FBLN1, DNAJA3, RSRP1, FURIN, NDUFA3, REV3L, ISOC2, CALR, POLR2I, DIAPH3, MIA3, KRI1, KNL1, FLNB, SLC1A3, CEP85, APMAP, SLC4A11, LAMA5, EIF4EBP1, CENPF, SERF2, LAGE3, TMA7, DNPH1, SLC34A2, ALPP, ATP13A1, ALDH7A1, PIN4, ADCK1, TET2, MIX23, CCDC85B

Column: elife-88916-supp3.xlsx-Tabelle1-Unnamed_1
Genes (54): ALPP, SLC4A11, ATP13A2, CENPF, CEP152, ALDH7A1, MRPL33, PRODH, REV3L, SERF2, ILRUN, ADCK1, CEP85, TET2, ASH1L, ZNF729, MTPN, APMAP, CHP1, PIGG, NDUFA3, EIF4EBP1, PIN4, FBLN1, PRKAR2A, SLC1A3, DNAJA3, MIA3, CCDC85B, ITGB5, TMEM141, ATP13A1, DIAPH3, BLOC1S1, ISOC2, FURIN, POLR2I, SLC34A2, RSRP1, TMA7, LAGE3, MKI67, TTN, NECTIN2, NOMO1, LAMA5, FLNB, DNPH1, PDCD5, FKBP1A, CALR, KNL1, MIX23, KRI1

Column: elife-88916-supp5.xlsx-Tabelle1-Supplementary_Table_5_Differentially_expressed_genes_high-dosage_versus_euploid_embryos; elife-88916-supp5.xlsx-Tabelle1-Unnamed_1
Genes (174): ATP5F1E, E2F3, STRADA, PCBP2, ARL2, B9D1, RPL36, MUL1, ATP5F1D, LAGE3, PRDX2, EIF4EBP1, RPL36AL, CPT1C, DUSP7, GSC, PLCE1, IGFBP7, PCLAF, RINL, TUFT1, TNFRSF10B, UQCR11, BOLA3, PABPC1, NUS1, FKBP1A, FAM120A, CCDC85B, C3orf52, PET100, BACC1, MYO6, DUSP10, YBX1, PER1, BLOC1S1, GSTP1, S100P, PFDN6, ZNF75A, EIF1AX, MAN2A1, TAF7, ARID3A, RNF44, KMT2B, DNPH1, RPL28, NDUFA13, DDB2, NDUFA1, GLRX, RPS28, RPL18, PPP3CB, SCAND1, NDUFS7, CALM3, RPS21, BEAN1, FDXR, ASTN2, C19orf53, MRPL54, PPM1D, PHKB, CABYR, TIMM13, MZT2B, UBE2E1, MROH8, GRHL2, EPS8L2, NDUFA11, USP4, RPS11, CLCA2, CAPNS1, NFAT5, MARCKS, CTDSP1, RPS9, NPIPB2, ZNF628, CSF2RA, LRCH4, FBXW10B, PEX5, RPL36A, TBCB, TRAM1L1, TMEM147, SMO, NDUFB1, RPLP2, CNOT12, PTP4A1, RPL13A, INSL6, NDUFA3, COX6B1, ANTKMT, TMEM205, TM7SF3, TMEM160, RPL22L1, ZC3H4, CHURC1-FNTB, ASCL2, RPL39, TNFRSF10D, RNF145, APOC1, SACK1H, NDUFA7, TULP3, TCF3, ZNF232, FABP5, CSK, MRPL52, DOCK6, CRIP1, PTCHD4, UQCC5, TMA7, TNFRSF10C, RPS5, RPS15, PRLR, MLLT3, RPS29, MICOS13, CDH3, RPL18A, CHP1, POLR2I, TMSB10, CCDC80, GABRG2, SOCS3, RPS4X, RUMY3, ISOC2, PI4KB, BCL2L1, UBL5, COMTD1, RRM2B, S100A13, RPS16, KHSRP, SAMD1, GABRB3, DRAM1, RPS12, NDUFB7, USF2, MDM2, DAZAP1, EME1, IFT70A, TRMT112, LSM7, EXOC4, UBA52, PMEL, REX1BD, YDJC, BAD, RFLNB, PDCD5, MIDEAS
